Gene lists read by software from the paper's tables and supplementary files (Rummagene). Names were converted to human gene symbols, whatever the organism studied; row order is not kept.

Genes (1915): NPC2, PPM1G, POLR3GL, INSIG1, WDR24, SCAMP2, TARS1, PLK2, MTERF4, TCTN1, SNRPB2, OR51I1, TBC1D7, AP1S2, HACD2, EIF2AK2, GPRIN2, SLC17A5, IFI27, PRSS8, SELENOT, HDLBP, CHST6, NAGA, TIMM23, ZNF845, SLC38A1, EBAG9, DDIAS, EML2, ZDHHC16, PSMD1, RP9, MAP2K3, SUSD2, UCN, FKBP9, DENND10, ARHGEF10L, TIMP3, ADM, TMPRSS13, ZNF622, KNSTRN, LOXL1, NDUFAF5, TOX2, CLPTM1, STEAP1B, PCM1, EMC7, OAS3, SLC67A1, MYCBP, TMIE, POLR2I, COG7, SKIC8, MOGS, SELENOK, C1orf50, ESAM, TPCN1, PAICS, SIRT5, SMARCE1, ZNF185, SUOX, PPIF, IL23A, HECTD3, TM9SF2, REX1BD, PHYKPL, ACVRL1, MSN, CCT6A, DNAH2, UBE2G1, PSMB2, FAM241B, KLF2, NUDT16L1, WDR46, RASAL1, EIF6, LPAR1, STIMATE, GNL3L, UBR2, SAMD13, PEF1, SEMA7A, SNCA, NT5C3A, POLR1B, CBLC, SFN, ZFAND6, NR1D1, ANXA1, HLA-DMA, MAP2, EXT2, VPS52, BAX, KLK7, FANCA, STOM, ZNF480, AK2, ZNF527, TAF9, REP15, SORD, TSPAN5, TPRKB, GPD1L, ULK2, RNASET2, MSMO1, NTSR1, PSME2, PRELID2, TSPAN7, AIMP1, ARSA, LSM3, PLA2G12A, HBG1, ECI2, MRPL52, DNAJC2, INPP5D, DNAAF3, LSM1, TFIP11, GPHN, SLC12A2, ASCC2, TMEM8B, PANK4, FAM120C, ANO1, STOML2, BDKRB1, TSFM, PPRC1, NSUN2, PSCA, ZNF37A, SAP25, ANKIB1, NAGK, ALDH1A3, HAPLN3, HCCS, EXOC7, FIP1L1, ORMDL1, FBXW9, PRAME, SPTLC1, MZF1, COQ10A, HMG20B, TEX261, SSR1, CAT, POLR2B, TIPARP, MOSPD1, MRPL19, SULF2, IFITM1, ACAD11, ANXA2, RASGRP2, SLC1A3, SNX30, AVEN, HLA-B, C8orf76, TOMM40, PRR5-ARHGAP8, TAPBP, RECQL4, ITIH4, ITGAE, THUMPD2, POMT2, MGST2, COL12A1, ALKBH3, BCR, PHRF1, ELAPOR2, SELENOP, ANKRD54, GSDMB, SPAG5, APBB2, TXNL4A, SLC25A44, ABR, GPNMB, BCL6, NIBAN1, BCKDHA, KLHDC9, SRM, BAZ1A, FAM177A1, CASP4, ZKSCAN2, WWC3, DTL, ZSCAN9, CCDC125, HNRNPDL, RSRC1, UFD1, RAB21, KLK11, UBFD1, AGRN, BAIAP2L2, MRPL39, FBXL2, ANKEF1, GPR87, SYN2, AGAP3, LARGE1, CDK5, PRR15L, KLF5, TUBB4B, NRIP1, EIF4A1, MAN1A1, NAA11, STAT2, TIMP2, BBC3, DNM2, APOL2, GHITM, MEF2C, PPP1R18, MPDU1, GPR107, OR51B2, PABIR2, SHCBP1, CD24, MINPP1, TNFRSF10A, RIOK2, BLTP2, HMGCS1, UTP3, ANXA3, COL6A2, KLHDC4, HERC5, TRMT1, SLC37A4, HYI, CYP4F11, NOL9, MAGIX, ASNS, GON4L, HDAC6, POLG, ZC3H15, ACOT9, AREG, NAA20, CITED4, RAC2, AIG1, MAP3K2, NR2F2, KIF2C, GLG1, ZFTRAF1, USP38, ANKRD26, KREMEN1, SLC39A11, VTCN1, BTBD16, NUP188, PNKD, IGFBP2, RBM17, SCG2, TLE5, KLF4, PINK1, OSBPL6, CHEK2, STK11IP, TNNC1, TJP3, GPCPD1, GOT1, CYSRT1, ECE1, IDS, PPT2, GALT, PIAS4, LHPP, PDLIM7, STRADB, MYBPHL, IER2, FDPS, NAA10, NR5A2, XPOT, GLRX2, FRMD3, WBP1, ZNF469, CTPS2, UCK2, RMDN3, TMEM214, RAB26, CEP63, OGA, COL6A1, TOR1B, HMGCR, PRRG1, FABP6, PAN2, NEIL1, MAFF, NGEF, CENPP, VIM, NPM2, TCP1, TANK, EIF5B, SZRD1, INO80E, ABCA7, MFSD11, TGFB1, TEX14, RAB3GAP1, FTCDNL1, MOCS2, PRRT3, EFNB2, FAM86B2, MMADHC, TXNDC9, CPLANE2, EREG, RGS16, SH3BP5L, DAB2, SLC7A1, YAF2, FAM110A, HSP90AB1, SLC35F2, MAPT, CYB5B, SAMD4A, PCNA, DBT, SLC25A42, TRPM4, SFXN4, DTX3L, PTPN11, FBLN1, GTF2H1, BMP8A, RPL23A, VMA21, MDFIC, PSMD12, GBX2, TLCD3A, MSI2, HK2, RAD1, SMIM11, STK10, TRIM28, MCM6, KLHL24, TRIML2, SNN, CDK6, PPP1R7, PMEL, PDGFC, OAZ2, SLC3A2, RNF7, SMARCA1, RUNX1, MIPEP, SLC15A1, CCDC180, LIF, SLC20A2, ATL3, OVOL1, TMCO1, SULT2B1, RASGEF1A, MITD1, URB2, CYB5R4, RBP1, CD320, ZMIZ2, AGO3, PIAS2, PIH1D1, ELF3, WRN, BHLHE40, HSPA1B, RPL23, COX15, ZNF48, CRYM, UBE2D3, S100P, LAMB2, PTTG1, PBX3, ZW10, CLDN7, TNFRSF6B, MLXIPL, FKBP10, PCGF5, ZC4H2, POPDC3, IFIT5, HIF1AN, TMEM59, MRPL42, RALGAPB, WDR33, ADD3, RASSF2, ADAP1, TESC, ZNF91, NDRG1, MAVS, CA2, RIPK2, DENND1A, FAM3C, GINS4, MALL, MVP, DKC1, PFKP, FBXO2, HMGB3, TMEM230, KIAA2013, KANK2, ARL8B, GAGE2B, MED10, CPNE7, CYB5D2, PDCL3, R3HDM2, YIPF6, MAP3K7, MRAP2, ADAM10, RIMS3, CENPQ, NHSL3, FBXO25, FOXA2, RNASEH1, CD9, DHX57, POLR3C, KLRC4, UCP2, SMARCD3, BCS1L, THG1L, HSPG2, NIPSNAP1, MTA3, BCAP31, CLTA, TERF2IP, TTN, CHD1, TACC3, PRSS3, MST1, ZNF524, CCDC74B, AHR, REEP2, FGFR2, JAK3, JMJD6, GJB5, RRP8, MRPL57, TUSC2, EIF4E2, RER1, VPS37A, FA2H, COPS8, GALM, ARMH3, GFOD2, DOT1L, UCHL3, KLHL7, LSM10, TUBB, BDNF, VTI1A, PPP6R2, WARS1, IL18, DDX21, ZNF283, SLX9, SLC1A5, CASP10, SDR42E1, C1orf122, TMA7, F12, HOMER3, ABCC6, PNRC2, SURF2, OSBPL5, ZNF398, INTS4, TNFSF9, SLC38A12, PDK4, HLA-DPB1, GPX8, VMA12, ABTB1, RBPMS, ABCE1, DCAF4, CCDC24, SLC39A14, PODXL, PRELID1, MYBL1, DNAJB6, EVA1C, RHEBL1, RARS1, PPP2R3C, TEX30, BYSL, BPHL, MORC4, CAV1, SUN3, TMCO4, SLC25A14, ATAD3A, CDK19, CCDC186, METTL14, PACSIN1, PLA2G4D, DOK7, IFT54, TPD52, TUBA4A, LTV1, DYNC1LI1, RIBC2, TMEM208, MAOB, ACAT2, CDK2, ARID5B, DUSP7, PFDN2, DLG3, PPIAL4A, CEP57L1, C6orf89, SLX4, TIMM17B, CPT1C, ABL2, SMPD1, C14orf132, ANXA5, FBXL20, KRT80, HDDC2, SSX2IP, INTS7, PEX26, METTL16, PLEKHA4, HNRNPA3, IFIT1, GTF2A2, RAB2A, UTP11, C1QL1, EIF2D, RPS6KA4, ZNF573, ASB1, DESI2, TUBA1A, CCNT1, STK40, PICK1, PMP22, MIS18A, KIF4A, LRRC8A, ZNF862, ZNF134, EPN1, RAD18, MAP7D3, ALPG, EOLA2, HAPSTR1, CD55, F3, PALM, RINL, RBM19, DHRS1, MACO1, COL1A1, TOR3A, TKFC, SMIM19, GJC1, KLF9, SGPP2, NUP62CL, COL9A3, MRPL45, IFITM2, ITGB1BP1, DEPP1, BCL3, NFKBIE, SLC25A23, PTPN18, MSL1, MMGT1, SERTAD2, RGS2, SUPT7L, ZNF746, RCC1, DHRS12, PPP1R1B, PAFAH1B1, SLC6A8, VSIR, WHAMM, TMTC4, AMY1C, VSNL1, TRAPPC5, SRP19, USP1, PSEN2, PES1, SYNGR1, ID3, MTO1, TBC1D1, DLK2, SLC40A1, C1D, PAIP2, CFDP1, PARP4, ARHGAP4, PDLIM5, TOMM40L, DSG2, SP100, MAZ, CCNE2, VPS37C, MCTS1, SLBP, RBP7, PPFIBP1, SLC10A3, GRWD1, LYN, APOBEC3F, KRT86, CPOX, LOC728392, APOBEC3B, TBX1, HOXB9, MAPK11, C1QL4, CHCHD7, DPYSL5, ABI2, GLCCI1, CHRM1, SGPL1, ODC1, RAB35, RAB18, TMEM79, PLXNB1, SUPT5H, PAOX, ADAR, CDCA2, RALGDS, VGF, TUBA1C, ITGA7, VAMP8, CTSO, SPCS3, COL7A1, CCDC28A, MX1, PPP6C, COPS2, METTL21A, MPP1, SMARCC2, SPPL3, CAV2, ARHGEF26, PSMB9, JAGN1, NPRL3, TRA2B, SNCG, IRF7, NSFL1C, GIGYF1, DHX58, ENO3, MRPL22, ZNF502, ID1, CYP20A1, HARS1, KLK5, PTK2, SOX8, PARP10, DCUN1D3, ANKMY2, PKIB, TUBG1, NSUN5, CTSH, NDOR1, PSMD8, ASB9, SH3YL1, DCBLD2, SRPK1, ZNF362, AMZ2, DGKQ, SPINK4, PRKAR1B, CKAP5, SRSF7, ELMO3, FUT3, NFYC, ZNF721, GBF1, NUDT21, EPHA4, PPIB, FLOT1, RTF2, CEP76, CROCC, MLF1, ELP3, CHPT1, IRF2BPL, ATRIP, CASP5, JUP, LLPH, EIF1AD, OLFML2A, SLC38A2, LRRC58, CRB3, HLA-DQB1, IRF9, ADGRA3, ZPR1, MTHFD1L, TBCCD1, ENTPD1, ISG20, GARIN5A, MLH3, IL1RN, SMIM13, TOB2, UBALD2, CLPB, ZBED2, COMMD5, PRPF40A, CCS, GNG11, CYCS, APTX, NLN, RPL28, LXN, ACP2, ARHGDIB, MLLT6, IDH2, HBEGF, WNK2, BATF3, DNAAF11, MSH5, SIMC1, CTNNBL1, SLCO4A1, CLK3, PSMD14, NECTIN4, ZMAT2, NPR2, BAMBI, CYP2J2, ECSIT, C1R, NOL6, PLEK2, SPSB3, KCTD12, SELENOO, ELL2, GNL1, DELE1, VAT1, FAM117A, IRF1, TCEAL4, PLD6, LAS1L, NEU1, PALLD, DPP4, TNS4, KDM2A, LPIN3, CDK7, PALD1, IL20RB, FABP5, HAS3, GRB10, CDC26, SPTY2D1, SLC35B1, ZNF615, ANKRD49, AGO2, SEH1L, LAMC2, NAT10, EXOSC2, ERRFI1, LMCD1, DDX60, SP6, B9D1, SEMA3B, BST2, AGBL5, GLA, SERPINB5, CTNNBIP1, FGGY, TBCE, FUCA1, CXCR4, PCSK9, SRGAP2, GSK3B, KNOP1, CD47, SERPINB6, SUMO3, ATG4D, EDC4, SPECC1L, KRT4, NBR1, USP24, ZC3H14, AGPS, KCNN4, ST3GAL5, SP110, GINS3, KLHL35, S100A4, UBQLN2, ALDH6A1, TNPO1, TMED5, TRIM37, ADI1, MTCH2, PPARG, ALKBH7, YWHAH, RNPEPL1, PELI2, CYP2S1, RGL3, ALOX5, ISG15, RSPH1, SUV39H2, ARSD, GATD3, GFUS, RHBDF1, PGAM1, TUBB8, MAD2L1, RELL1, SH3KBP1, EPHB2, MRFAP1, ISOC2, PLIN4, SLC25A20, PXDN, NDUFS4, ITGB7, MLLT10, CDC42, ZWINT, TMEM200A, CEP170, DEF8, S1PR2, TANGO2, GADD45A, ACOX2, POLRMT, ELOB, TMEM101, WDR45, CST6, SLC25A33, S1PR5, KLK8, CMTM3, ITPA, SLC43A1, FAF1, CRLS1, ARMC9, DNLZ, STAMBPL1, C6orf132, FANK1, NDRG4, NACC2, POTEE, PDXK, RCAN2, VCAN, ELOF1, CRYBG2, NEURL1B, ATP6V1G1, TDRD7, AK7, KIN, DNAJB4, EXOSC3, ALDH3A2, POLR2J, DAXX, METTL6, FRAS1, SDC1, TMEM61, MIX23, ANXA8L1, HOXB5, SERPINB8, PRR3, ERCC1, ACACB, HSPA8, RERG, SNAP29, U2AF1, RRP15, SLC44A2, ACSL5, ZNF488, HDAC5, CAPG, SMAD6, ACTR3, LGALS9C, VEZF1, AAR2, IAH1, ZNF395, SDHB, MBD1, KCTD9, EIF2S2, ABCA12, ARHGAP12, CLMN, INPP4B, TUBB3, MBTPS1, VPS4A, IL15, EIF4EBP2, IFI6, FGFBP1, MCUR1, ALDOC, IRX4, HLA-DMB, MAP6D1, H4C12, DUSP11, CTPS1, LAMP3, IFIT3, DUS3L, KRT20, LPCAT1, TRMU, ABCC3, INSR, BNIP3, MET, ZNF84, PIGC, FLRT3, CYFIP2, S100A3, ANGPT2, ACR, EIF4A2, HECA, LRRC56, RBBP4, MAN1A2, PPP2R2D, FZD1, IDNK, EIF2B3, CDS1, VKORC1L1, SAT1, PSME4, RND3, ZNF516, EIF2B2, GPM6A, CYB5A, TMEM98, DPM2, PTOV1, RBKS, HAUS7, HSD3B7, IFIH1, PRC1, BNIP3L, PRXL2C, GFPT1, KIF1B, DNAJA1, FLVCR1, ATP1B1, AUH, TFPI, DHX30, MTHFS, CHMP6, MRPL37, SULT1A2, CREB3L2, PCYT2, TIPIN, POM121, COQ10B, FGF19, WDR91, ATP5MC1, SPSB2, FLNA, RIMKLA, NR2F1, ATF5, TP53INP1, OSMR, TMEM216, FAHD2A, NUP98, PTP4A1, ZNF346, SCAPER, WDR77, PSMD6, DNTTIP2, CDC25A, LONRF2, ABCB10, ZNF561, OGFRL1, CDC123, YWHAE, FSTL1, SRPRB, SBF1, TLCD5, MICA, GJA3, DGAT1, SLC12A7, SEMA3C, C11orf86, POLA2, NAA50, CNOT7, TAF1A, WDHD1, ZNRF3, FBRSL1, NDUFA12, DHPS, SOCS2, ENTR1, TRIQK, FUBP1, BCL2L11, ZNF600, AP2A2, GTF3C6, NT5C2, RBBP8, GYG1, QSOX1, CAVIN1, JUND, ADRA2C, GTF3C4, EPB41L2, MAGEA2B, HNRNPLL, IFITM3, GPATCH11, EIF2B4, VASH2, TPBG, DDIT4, RBCK1, BBS4, ECH1, ZNF14, ERCC5, LAMB3, TOMM22, ZNF468, MRM3, PDE4DIP, FXYD3, HS3ST1, PSRC1, SLC38A10, RMC1, ZNF286A, NOTCH3, PEX13, ZNF711, SCNN1A, IFIT2, SNAI1, ODF2, MT1H, NCAM1, STK24, H4C16, PROCR, HILPDA, ITFG1, PRKACB, RFC3, POLE3, ZNF317, BFSP1, ERBB2, ZDHHC23, PPOX, SRSF5, APLP2, HSD17B7, CILK1, BAG6, PRPS1L1, CCNB3, TMEM154, BAG3, RHOU, ID2, UBR7, CBX7, CSE1L, MGAT4A, ABCB6, STING1, CLDN4, UBIAD1, RPL26L1, PROS1, PROM2, HSPH1, PRXL2A, STAT1, MCFD2, SMIM5, PSEN1, CARS1, POLR3D, ERGIC2, ABHD11, IP6K2, PCDH1, CBFB, PDLIM3, TRAF4, GPR160, UAP1, CTDSP2, MAPKAPK3, GAR1, TDG, ZNF525, MRPS23, PCYOX1L, ABCC2, NIPA2, GPATCH2, ARL3, MORF4L2, CFAP410, PRMT6, TESMIN, NDC80, SH2D5, LAMC3, MTX1, PSMA3, ALDH7A1, ENOPH1, BAG2, FASTKD5, PSMD3, ELOA, ENKD1, ABHD5, ARHGAP26, CLP1, NDUFAB1, HNRNPH3, HIRA, MUC4, MPV17L2, FAAH2, NOP56, EWSR1, YPEL2, IDH3A, ABCF3, PPIC, CYP24A1, BRI3BP, ASCC1, VILL, PLEKHB1, ABCG2, MTREX, PPWD1, E2F6, AP5M1, RBM22, EXO1, SENP2, PHF13, YARS2, BATF2, DUSP14, ZCCHC14, TMEM14B, BZW1, AKT2, ST6GAL1, PLEKHS1, FLNB, ZNF587, GLDC, SLC35A5, VSIG10L, IFI44L, MTURN, CKLF, GTF2B, CTHRC1, GRM4, ZFAND2A, KCNQ1, HDAC1, SORL1, SLC27A1, ZNF714, ENO2, AMOT, WASHC5, TTC39C, GPS2, IGFBP6, ZZZ3, CALHM3, HMGN5, CCDC22, TRAF3IP2, SH3BGRL3, SUMF1, HELZ2, ADSS1, ZNF234, BICDL2, XRCC4, NDUFS3, IER5L, RBM3, TGS1, TMEM170A, PDGFA, PLAU, ATAD1, CHKB, PGM1, KLK6, SNX2, NOC2L, ATG16L1, RAB5IF, JCAD, B3GALT4, ARHGEF1, CAVIN3, CDK1, RNF31, TGOLN2, ALG13, MAGEA6, RFC5, KCNK2, RNF43, UBE2D4, WWTR1, PIP4K2B, CRIP2, CA11, G3BP1, CLCN4, RFT1, OGDHL, TFRC, ADAM15, SULT1A4, RANGAP1, LOXL2, AXIN2, UCHL5, FGD3, CREB3L4, HAUS2, STMN3, DDX41, TRIP11, IKZF5, SOX4, H4C11, LY6D, HOXA3, SAMD12, SUSD3, FTH1, COA7, GRK2, ORAI3, RUMY1, HLA-F, YBX2, NAMPT, MSRB2, ITGB4, ADGRG1, TMEM50B, OBSL1, LCN2, SAMD9, VPREB3, INF2, NEDD4L, MYO19, MAK16, APBB3, PPA1, RIMOC1, TRIB1, PARP9, SRXN1, VBP1, HMGA2, SYT12, DPYSL3, DDX1, ZFP36L1, DRC12, HOMER1, CAPN6, ANKRD13D, BMP7, SPARC, DKK1, DBI, NCEH1, UPP1, RILPL1, EHF, RADX, EIF4E, DPY19L1, FOLR1, RRM1, LRRFIP2, CCDC9B, LIAS, CAPS2, LRRC59, CENPV, HAUS8, TMEM127, TNIK, HSPA1A, CCDC134, DHCR7, MYB, CHAC2, DLG5, AKAP12, SRGAP1, OR51B5, TUBB2A, PDK2, BAHCC1, JPT1, NDFIP1, NDUFAF2, RAB15, SLC38A5, PLEKHJ1, EMG1, SLC16A5, CDC25C, FARSA, PDCD2, EIF2B1, DPH3, TFAP2E, ASPH, RMDN1, RAB13, FDFT1, PPP1R14C, HMOX2, DENND6A, IFI27L2, ESRP2, CLNS1A, SLC52A2, LUC7L, PTGS1, ANGPTL4, SPNS1, RPH3AL, MRM1, SDCBP, CKB, DBP, OSER1, SP5, PRSS2, TRIM25, UNC50, SEPTIN11, UTP4, SHPK, KRTDAP, TIMM8A, MAPK3, UROS, C1orf54, SLC29A2, CNTNAP3B, LY6K, KLHL21, ADIRF, CDA, PUM3, CORO7, MEAF6, EMP2, RBM12B, CCNC, LYAR, NFIB, TBPL1, MARCKS, DNAJC3, FOS, RARG, LIMCH1, EGR4, FAM204A, IRAG1, CLPX, RGL2, TMEM51, SKP2, RAB40B, NR6A1, SGK2, RABAC1, CUTA, AVPI1, AQP3, OSBPL3, DHRS3, PLPP1, NCAPD2, USP31, RPTOR, GRK3, SMTN, PLCD1, NUAK2, IMPDH1, RAB3D, ZMPSTE24, MACIR, PGGHG, BMP4, ARCN1, MEPCE, ANKRD10, TMC6, PAAF1, FZD7, TMEM158, VAV1, SH3BGRL, NAGS, UNC93B1, DHFR, DUS1L, TBC1D10A, GALNT14, MACROH2A2, KEAP1, SNX3, EPN3, IFI44, CDC25B, GPN2, TOM1L2, KIFAP3, ODAD1, TTC1, GNAZ, CRTC1, PBX1, DAP3, DNAJB11, BCL2L12, MITF, KRT19, CDK10, HGSNAT, POP4, PFDN4, KRT13, MAX, DET1, LDHA, PLIN3, P4HTM, NMT1, SLC39A10, MFSD2A, HNRNPU, UBE2H, NRDC, MSH6, ORC6, SLC2A8, ENHO, XRCC5, GFM1, GPAT2, DDAH2, SYT7, TIMM17A, PIM3, TSPYL4, USP10, HIBADH, CRY1, CSAG2, LYRM9, EED, NQO2, FTHL17, CERS6, RAMP1, UBE3D, PLP2, LDLR, GNB1L, MRPS18C, TET2, TRIM2, MALT1, MIEF1, VDAC1, MYO1E, UBE2S, NPDC1, CBLN3, AP5S1, HRAS, CFAP77, FOXP1, CNBP, KPNA2, SPNS2, EPS8L2, SCAP, OTX1, TPD52L2, HTR7, SEC31A, PTPN6, ATAD3B, SAC3D1, PLAT, IFI35, GAL, NDRG2, SREBF1, USP3, KLHL18, DAPK2, CBX2, ROR1, STAU2, PSMC6, STMP1, DNAJB2, PABPC1L, SPATA18, CCNE1, ACACA, DCLRE1A, RBMX, TRAPPC10, SCAMP1, HPS1, PSAP, CAMK2D, MAL2, INAVA, ZNG1E, NAGPA, ADGRF1, CMPK2, TTLL1, OGFOD3, KRT23, HBE1, ZNF562, LOXL4, ELOVL6, WFS1, SMAD7, DGLUCY, TBX3, DEAF1, ZNF581, MAPKAP1, RBBP9, MT1X, DMTN, CHD6, SON, C11orf24, BANK1, TMSB4X, TCF3, RBM8A, TMEM125, EIF2B5, SERF1B, TNFAIP2, BBIP1, ANKHD1, CALCOCO1, DDIT3, PPA2, FRAT1, MTAP, PNMA1, KRT18, ZNRF1, USB1, YPEL5, MSRA, PPP2CB, TRAPPC9, CKMT1A, ZNF655, DCP1A, SEC13, PAPLN, NFKB1, ODAD2, ASPNAT, IGSF9, SNX12, NDUFB2, MTERF3, LARP1B, TSPAN1, LETM2, CDC42SE2, CASP3, ADIPOR1, CALB1, PLEKHO1, TIMM29, RTN4IP1, PHAX, TNPO3, ATOX1, CDPF1, CHST7, KLRC3, BUB1, KMT5A, TMEM139, SLC35D2, ENDOV, BCL2L1, ANXA9, L3MBTL3, SPATS2L, CRAT, APOBEC3C, AHNAK, PAM, DCP1B, GTF2E1, FERRY3, LFNG, DDRGK1, NUPR1, ATXN3, TMSB15A, ST3GAL6, ASS1, PEG10, SH3GL1, LYPLAL1, DAPL1, IMMP2L, BACE1, DNAJC9, INTS15, BCAR3, MYNN, CEMIP2, ADPRS, SSNA1, SBDS, TRIM45, TTBK2, STIP1, MYEOV, GOSR2, CAPN5, PIDD1, CNTNAP2, SSBP4, RNF34, PNRC1, BRWD1, MBD2, LDHD, MT-ND6, HSH2D, ARHGAP32, PIK3C2B, CLK1, DHX34, TRIM36, MYOF, ADK, ZNF35, DPYSL4, PARD3, TEAD4, CLU, FAM156A, MICOS10-NBL1, RCL1, PELO, DYNLL2, LAMA4, CLIC3, DDX3X, HOXB6, TRABD2A, M6PR, AGFG2, AXL, DAB2IP, TRAM2, S100A2, RNF122, EIF4G2, CERS4, LMNA, MIMS2, TCOF1, ZNF654, PTDSS1, ANKS6, TNFRSF12A, MPRIP, BMS1, GNE, CEACAM1, TSN, IPO9, F8A2, ADAM19, SYTL1
Column: 41467_2017_1516_MOESM9_ESM.xlsx-Sheet1-Unnamed_1; 41467_2017_1516_MOESM9_ESM.xlsx-Sheet1-Unnamed_66
Caption: Supplementary Data 1

Paper: PMC5722825
